Paper: PMC6087431
Source: Rummagene, which extracts columns of genes from supplementary tables. Genes are given as human symbols even where the study used another organism, and not in the table's order.

Column: jad-65-jad170799.nxml--Identifier; jad-65-jad170799.nxml--Abbreviation
Caption: the result of modeling the expression changes of the selected genes as a TSP. **Table 2**  Biological processes, chromosomal location, and subcellular location of the 10 genes identified by the MCO and TSP methodFTLGFAPHNRNPA3COX1ND2ND3, SH3KBP1ND4, DCAF6, hnnnrnpNUCKS1RPL41RPS10
Genes (8): FTL GFAP HNRNPA3 MT-CO1 MT-ND2 NUCKS1 RPL41 RPS10
